Paper: PMC4754708
Gene lists read by software from the paper's tables and supplementary files (Rummagene). Names were converted to human gene symbols, whatever the organism studied; row order is not kept.

Column: srep20972.nxml--Partitions
Caption: the GTR+I+G/GTR+G/HKY+I+G/HKY+G model for nucleotide sequences and the MtArt+I+G+F/MtArt+I+G model for amino acid sequences (**Table 5**)  The partitions of the mitochondrial genome sequences identified by PartitionFinderP1p2p3p4p5p6p7p8p9p10p11p12
Genes (5): EXOSC8, EXOSC10, EXOSC9, EXOSC6, EXOSC2
